Paper: PMC6753327
Source: Rummagene, which extracts columns of genes from supplementary tables. Genes are given as human symbols even where the study used another organism, and not in the table's order.

Column: fimmu-10-02154.nxml--Gene
Caption: of SYBR Master Mixture (Applied Biosystems, Foster City, CA, USA), and target gene–specific primers (**Table 1**)  Sequences of primersBAXSurvivinXIAPBcl-2Mcl-1GATA3Bcl-6BATFT-betMAFβ-actin
Genes (8): BATF BAX BCL2 GATA3 MAF MCL1 TBX21 XIAP
